Paper: PMC10134522
Source: Rummagene, which extracts columns of genes from supplementary tables. Genes are given as human symbols even where the study used another organism, and not in the table's order.

Column: 12859_2023_5290_MOESM6_ESM.xlsx-Table_S15-Unnamed_8
Caption: Silhouette analysis of all the 14 clusters showed that 9 clusters (2, 3, 4, **6**)  Additional file 6: Enrichment analysis of genes from cluster 10. KEGG pathways database, mammalian phenotype ontology and DisGeNET database were used to find the enriched pathways, phenotype ontology and disease terms, respectively
Genes (12): AMBN CDH4 DSG3 DSG4 FGFRL1 HMCN1 ICAM2 IGSF11 LPP MMRN1 PCDH9 PCDHGB1
